Gene lists read by software from the paper's tables and supplementary files (Rummagene). Names were converted to human gene symbols, whatever the organism studied; row order is not kept.

Genes (23): ABCA3 ARC ARHGAP27 ASPNAT CBX4 CHST13 CLDN6 DOCK1 FOXI2 FZD5 GPSM1 IFNL3 ITPRIPL2 KBTBD13 LRFN3 MADCAM1 MN1 PTMA RAVER1 SEC16A SNX20 TEAD3 TNFRSF25
Column: 12885_2024_Article_13380.nxml-Table_1-Ref_Gene

Genes (12): ABCA3 ARHGAP27 ASPNAT CLDN6 FOXI2 GPSM1 IFNL3 ITPRIPL2 LRFN3 MADCAM1 MN1 TNFRSF25
Column: 12885_2024_13380_MOESM15_ESM.xlsx-Table_S4-Unnamed_1

Genes (7): ABCA3 ASPNAT CLDN6 FOXI2 GPSM1 MN1 TNFRSF25
Column: 12885_2024_13380_MOESM16_ESM.xlsx-Sheet1-Unnamed_1

Paper: PMC11737265
